Gene lists read by software from the paper's tables and supplementary files (Rummagene). Names were converted to human gene symbols, whatever the organism studied; row order is not kept.

Genes (7): APC, ATM, BRCA2, MUTYH, NTHL1, PALB2, WRN
Column: pky054.nxml--Pathogenic_variant

Paper: PMC6649855
